Gene lists read by software from the paper's tables and supplementary files (Rummagene). Names were converted to human gene symbols, whatever the organism studied; row order is not kept.

Genes (50): RET, PPARGC1B, MCM7, ACE, TBXT, FOS, RNF2, STK40, IL1B, PDX1, ROR2, BMI1, MAPK12, PRKAR1A, HDAC2, BRD8, NR0B1, TACR1, CRYAB, BHLHE40, ICAM3, SSH2, ACTA2, BCL6, IL1A, APOB, RELA, HNRNPA2B1, HIC1, JUN, PHOX2A, S100A7, ERG, MITF, KL, MC1R, PDE4D, NEUROD1, REST, SOX5, TRIM41, OCRL, RNF31, CTNNB1, PRKAR2B, SMARCD3, SRY, IL17F, INS, SPRY2
Column: pone.0197408.s006.xlsx-Sheet0-S5_Table_Upstream_Regulators_Enriched_for_Genes_Aberrantly_Methylated_at_Promoters_in_Cases
Caption: regulators, cytokines, g-protein coupled receptors, ligand-dependent nuclear receptors, enzymes, and micro-RNAs as listed in **S5 Table**  Upstream regulators enriched for genes aberrantly methylated at promoters in cases.(XLSX)  Click here for additional data file

Genes (189): CTXN1, ROBO2, RUNDC3B, POU4F3, RBFOX1, IRX6, OLFM1, RAB39A, CXCL1, ACAN, ACSS3, SLC35G1, TOX2, IGSF21, TRIM67, GATA6, STOX2, SSH3, SOX9, EVX1, ITGB8, EPHA6, FOXI2, GPR26, SH3GL2, MYH14, DMRT3, SPIRE2, CALCB, OCLN, ZYG11A, MITF, MYO3A, WTIP, CFAP65, TMED3, HTR1B, NCKAP5, FBLN1, WWC2, COL4A2, EGFLAM, GPRIN2, TLX3, PPARG, LYPD6, KCNQ5, MET, BAIAP3, ZNF662, BMPR1A, EVX2, FAM163A, ST6GALNAC5, NPY5R, PPT2, RIMS2, SV2C, TAC1, ATOH1, NRG1, KCNK13, NXPH1, CCSER1, WASF3, GIPC2, SAMD5, B4GALNT2, CPLX2, FBXL7, TUBB6, LIMCH1, CFAP221, TUSC3, SH3GL3, CALY, PLK5, TMEM176A, PARD3B, SNX7, NKX2-6, ROR1, CNIH3, ARNT2, SOX1, LHFPL3, RBM20, NPAS2, SLC6A11, FZD10, PCDHGA11, SOX14, SLC18A2, PTGFR, DTD1, PLEKHD1, SLC6A2, PTPRG, PRKCZ, SPAG6, PATJ, TWIST2, FOXE1, GDA, GABRA5, GRID2, ST8SIA3, MARVELD3, GLP1R, FAM110B, TSPAN11, DPYSL4, LIPG, DBX1, UNC5A, RAB32, NPNT, HOXC12, GALNT16, SRRM4, FREM2, WSCD2, P2RX2, SLC18A3, PNKP, C6orf141, FBXO39, TACC2, SLC35F1, POU3F2, MAL2, VSTM2B, MINAR1, ID4, ELMOD1, CADM2, VSTM2L, PTF1A, ZAR1, SOX17, GRP, TMEM178B, LRRN1, NWD2, CACNA2D3, VWC2, SLC7A2, DPP10, HOXC5, ENTREP1, DISP3, NR5A2, ADORA2B, CLDN10, WWC1, PKIB, LPL, FEZF2, NTM, NDFIP2, NTRK2, ROBO3, OXR1, KCNB2, MDFIC, ADCY2, GABRG3, CNTN4, SELENOM, SGPP2, HSPA4L, BIVM, SMOC1, TBC1D30, ESRP1, PTH2R, RFX6, FEZF1, MSX2, KCNN2, GABRD, GLRB, KCNS2, CCDC85A, GAL, SLC26A4, PLCE1, IRX4, TMEM200A
Column: pone.0197408.s005.xlsx-CasesvsControls_Promoter_txt-Supplementary_Table_4_Genes_with_differentially_methylated_promoter_sites_in_CIMP_patients; pone.0197408.s005.xlsx-Sheet1-S4_Table_Genes_with_differentially_methylated_promoter_sites_in_CIMP_patients
Caption: The 281 promoter sites used for hierarchical clustering aligned to 208 genes (**S4 Table**)  Genes with differentially methylated promoter sites in CIMP+ patients.(XLSX)  Click here for additional data file

Genes (5): WNT7A, GPR39, HOXA6, HEBP2, IGF2BP1
Column: pone.0197408.s002.docx-0-Gene
Caption: Genotyping was performed using the Sequenom MassARRAY iPLEX platform (Agena Bioscience, San Diego, CA). **S1**  Primer sequences for pyrosequencing.(DOCX)  Click here for additional data file

Paper: PMC5953491
